Gene lists read by software from the paper's tables and supplementary files (Rummagene). Names were converted to human gene symbols, whatever the organism studied; row order is not kept.

Genes (2129): A2M AAAS AACS AARS1 ABCB8 ABCC1 ABCC10 ABCC4 ABHD12 ABHD17B ABHD18 ABHD2 ABHD6 ABLIM2 ABR ABTB2 ABTB3 ACACB ACAP2 ACBD6 ACCS ACER3 ACIN1 ACLY ACO2 ACOT11 ACOT7 ACOXL ACP1 ACSF3 ACSL1 ACSL4 ACSS1 ACTB ACTL6A ACTR1A ADAM12 ADAM17 ADAM19 ADAMTS14 ADAMTS15 ADAMTS17 ADAMTS3 ADAMTS7 ADAMTSL3 ADARB1 ADARB2 ADAT2 ADCK1 ADCY5 ADCY7 ADGRD1 ADGRE2 ADGRE5 ADH1B ADPGK ADRB2 ADSS2 AEBP2 AFF1 AFF2 AFG3L2 AGAP1 AGBL1 AGO4 AGPAT5 AGPS AGTPBP1 AGTRAP AHCYL2 AHI1 AHNAK AHNAK2 AIF1L AK4 AK8 AK9 AKAP13 AKNA AKR1A1 AKR1C1 AKR1C2 AKT1 ALAS1 ALDH2 ALG13 ALK ALKBH5 ALMS1 ALOX5 ALS2 AMBRA1 AMHR2 AMPD3 ANAPC2 ANAPC7 ANK1 ANKDD1B ANKFN1 ANKMY1 ANKRD10 ANKRD11 ANKRD27 ANKRD28 ANKRD31 ANKRD33B ANKRD36 ANKRD36B ANKRD36C ANKRD44 ANKS3 ANKS6 ANTXR2 ANXA2 ANXA4 AOPEP AP1B1 AP1M1 AP1S3 AP2A2 APBA2 APOD APOL1 APPL2 ARFGAP1 ARFGAP2 ARFGEF1 ARHGAP1 ARHGAP15 ARHGAP18 ARHGAP22 ARHGAP25 ARHGAP27 ARHGAP30 ARHGAP4 ARHGAP6 ARHGDIB ARHGEF1 ARHGEF11 ARHGEF17 ARHGEF3 ARHGEF6 ARHGEF7 ARHGEF9 ARID1B ARID3B ARID4A ARID4B ARL15 ARMCX4 ARMH3 ARNT2 ARRB1 ARRB2 ARSB ARSG ARV1 ASCC2 ASH1L ASIC2 ASPH ASRGL1 ASTN2 ATF6B ATG16L2 ATG7 ATIC ATP11A ATP11B ATP2A3 ATP2B2 ATP5F1E ATP6V0A1 ATP6V0A2 ATP8A2 ATP8B4 ATP9B ATR ATXN1 ATXN7L1 AVL9 AXL AZIN2 B3GLCT B4GALT4 BABAM2 BACE2 BACH1 BAIAP2L2 BASP1 BATF BAZ1A BAZ2A BAZ2B BBS2 BBS4 BBS9 BCAR3 BCAS3 BCL11A BCOR BDP1 BEGAIN BEND3 BHLHE40 BICRAL BIN2 BIN3 BIRC6 BLM BMAL1 BMP2K BMPR1A BNC2 BPTF BRAF BRCA1 BRD10 BRD3 BRWD1 BRWD3 BSN BTAF1 BTBD10 BTBD7 BTBD9 BTK BTN2A2 BTN3A1 BTN3A2 BTRC BUD23 C10orf90 C12orf42 C1orf198 C2CD3 C3AR1 C4orf50 C5orf63 CA4 CA5A CAB39 CABIN1 CACNA1A CACNA1B CACNA1C CACNA1D CACNA1E CACNA1H CACNA1I CACNA2D2 CACNA2D3 CACNA2D4 CACNG2 CADPS CALD1 CALM1 CALN1 CAMK1D CAMK2B CAMK2G CAMKK1 CAMSAP1 CAMTA1 CAP1 CAPG CAPRIN2 CAPZB CARD14 CARD8 CARS2 CASK CASP8 CASZ1 CATSPER2 CATSPERG CAV1 CAVIN1 CBFA2T2 CBFA2T3 CBFB CC2D1B CC2D2A CCAR2 CCDC12 CCDC14 CCDC141 CCDC159 CCDC33 CCDC57 CCDC7 CCDC77 CCDC80 CCDC88A CCDC91 CCDC93 CCM2 CCND3 CCNG2 CCNK CCNY CCSER1 CCT7 CD200R1 CD22 CD226 CD274 CD33 CD36 CD37 CD38 CD44 CD47 CD53 CD55 CD69 CD81 CD82 CD84 CDC14A CDC42SE2 CDC73 CDCA7L CDCP1 CDH1 CDH12 CDH22 CDH23 CDH3 CDH4 CDK12 CDK13 CDK15 CDK5RAP2 CDK5RAP3 CDK6 CDK8 CDKAL1 CDR2 CECR2 CELF2 CELF4 CELSR1 CEMIP CENPT CEP135 CEP170 CEP250 CEP295 CEP68 CEP72 CEP83 CEP95 CERS4 CERS6 CERT1 CFAP161 CFAP46 CFAP54 CFD CHCHD6 CHD6 CHD7 CHFR CHIC1 CHIT1 CHKA CHPT1 CHRFAM7A CHST11 CHST12 CHST8 CHSY1 CILP CINP CIT CLASP1 CLASP2 CLASRP CLEC12A CLEC16A CLEC2D CLIP2 CLK3 CLN8 CLYBL CMA1 CMIP CMTM7 CNIH3 CNN2 CNST CNTLN CNTRL COA1 COBL COG1 COG2 COG5 COG6 COL13A1 COL1A2 COL22A1 COL23A1 COL26A1 COL3A1 COL4A1 COL4A2 COMMD10 COP1 COPG2 COQ7 COQ8A CPA3 CPA6 CPEB3 CPEB4 CPM CPNE5 CPNE8 CPPED1 CPSF1 CPSF6 CPT1A CRACR2A CRAT CRBN CREB3L2 CREB5 CRLF2 CROCC CRTC1 CRYL1 CSF1 CSF1R CSF2RB CSK CSMD2 CSNK1D CST3 CSTPP1 CTBP2 CTDP1 CTNNBL1 CTPS2 CTR9 CTSG CTSH CTTNBP2 CUBN CUL3 CUX1 CUX2 CWC25 CXXC1 CYRIA CYSLTR1 CYTH1 CYTH4 DAB1 DACH1 DAPK1 DCAF5 DCBLD2 DCN DDB2 DDO DDR2 DDX23 DDX39A DDX51 DDX60L DEDD DENND10 DENND1B DENND2A DENND3 DENND4A DENND4B DEPDC5 DEPTOR DGCR8 DGKD DGKG DGLUCY DHRSX DHX30 DHX32 DHX34 DIAPH1 DIP2A DIP2B DIP2C DISC1 DLGAP1 DLGAP2 DLGAP4 DMAP1 DNAAF9 DNAH10 DNAH14 DNAH17 DNAH2 DNAH7 DNAH9 DNAI2 DNAJB14 DNAJC1 DNAJC11 DNAJC24 DNAJC5 DNAJC7 DNM2 DNMT1 DNMT3A DOCK10 DOCK11 DOCK2 DOCK3 DOCK5 DOCK8 DOK3 DOP1B DPF3 DPH7 DPP4 DPP6 DPY19L1 DPY19L2 DPYD DRAM1 DRC8 DSCAM DSCAML1 DSTYK DTL DTNBP1 DUSP10 DUX4 DYM DYNLRB1 DYRK1A EARS2 EBF1 EBF3 ECE1 ECT2L EDARADD EDEM2 EEF1A1 EEFSEC EEIG1 EFCAB6 EFHC2 EGLN3 EHD1 EHMT1 EIF1 EIF3L EIPR1 ELAVL1 ELF1 ELK4 ELL ELL2 ELMO1 ELN ELOF1 ELOVL6 ELOVL7 EMID1 EMILIN2 EML2 EMP1 ENGASE ENO2 ENPP3 ENTHD1 ENTPD5 ENTREP2 EOGT EOLA2 EP400 EPB41L1 EPB41L4B EPG5 EPHB1 EPHB2 EPHX2 EPOR EPS15L1 ERBIN ERC1 ERC2 ERCC3 ERCC8 ERG ERGIC3 ERICH1 ERN1 ERP27 ERVFRD-1 ESRRB ETNK1 ETV6 EVA1C EVL EVPL EWSR1 EXOC6B EXT1 EXTL3 EZH2 EZR FABP3 FABP4 FAF1 FAM107B FAM117A FAM120B FAM13B FAM149A FAM169A FAM171A1 FAM174B FAM178B FAM184B FAM185A FAM193A FAM222B FAM227B FAM228B FANCC FANCI FAR1 FAR2 FARP1 FARS2 FASTKD4 FAT2 FAXDC2 FBLN1 FBN1 FBN3 FBRSL1 FBXL17 FBXO11 FBXO33 FBXO34 FBXW11 FBXW8 FCER1A FCHSD2 FER FERMT1 FERMT3 FGD3 FGGY FHIP1B FHIT FHL1 FHOD3 FLCN FLI1 FLOT1 FLVCR2 FMN1 FMNL3 FNBP4 FNDC3A FOSL2 FOXK1 FOXK2 FOXP1 FOXP4 FREM1 FRMD4B FRMD5 FRY FSIP1 FSTL4 FTL FUS FYRD1 FZD3 GAB3 GABBR2 GABPB1 GABRG3 GALC GALNT17 GALNT18 GALNT2 GALNT3 GALNT6 GALNT9 GAN GANC GAS7 GATA2 GATAD2A GATAD2B GCSAML GDPD5 GFOD1 GGA2 GGT5 GHR GINS2 GLE1 GLI2 GLIS1 GLIS3 GLRA3 GLT1D1 GLYR1 GMDS GML GMPR GNAI1 GNAQ GNB1L GNG11 GNG2 GNG4 GNG7 GNPAT GNPTAB GOLGA8B GOLM1 GON4L GPAM GPAT3 GPATCH2 GPATCH2L GPATCH8 GPBP1L1 GPD1 GPR107 GPR39 GPR65 GPX3 GRAMD1B GRAMD4 GRAP2 GRHPR GRID1 GRIK3 GRIK4 GRIP2 GRK2 GRK5 GRM4 GSE1 GSG1L GSN GSTM2 GTF2F2 GTF2IRD1 GTF2IRD2B GYG1 GYPC HCLS1 HDAC4 HDAC6 HDAC7 HDC HEATR1 HECTD4 HEMK1 HEPHL1 HERC1 HERC3 HERPUD2 HIBCH HIF3A HINFP HK1 HLA-B HLA-E HMBS HMCES HMCN2 HNRNPM HOMER2 HPCAL1 HPGD HPGDS HPS4 HRH4 HS1BP3 HS2ST1 HS3ST1 HS6ST1 HSD17B4 HSF1 HSP90AA1 HSPA12A HTRA3 HTT HVCN1 IDH2 IDNK IDS IFITM3 IGFBP5 IKBKB IKZF1 IKZF3 IL18R1 IL1RN IL33R IL3RA IL4R IL5RA IL6R ILF3 ING1 ING4 ING5 INPP4B INPP5A INPP5B INPP5D INPP5K INTS6 INTS6L INTS9 INVS IPMK IPO9 IQCB1 IQCN IQGAP2 IQSEC1 IRAG2 IRAK4 IREB2 IRF3 ITFG2 ITGA1 ITGA3 ITGA4 ITGA9 ITGAM ITGAX ITGB1 ITGB2 ITGB7 ITIH5 ITK ITPR1 ITPR2 ITPR3 ITPRID2 ITPRIP ITSN2 IVD JADE2 JAG1 JAKMIP2 JARID2 JAZF1 JCAD JMY KANSL1 KAT6A KAT6B KATNIP KCNAB2 KCND3 KCNE1 KCNH1 KCNIP1 KCNJ5 KCNMA1 KCNN3 KCNQ1 KCNQ3 KCTD15 KCTD18 KCTD7 KDM2B KDM3B KDM4B KDM4C KIAA0040 KIAA0319L KIAA1328 KIAA1549 KIAA1671 KIDINS220 KIF13B KIF26B KIF6 KIN KIRREL3 KIT KLF12 KLHL2 KLHL20 KLHL21 KLHL3 KLHL6 KLRG1 KMT2C KMT2D KMT2E KMT5B KRABD2 KREMEN1 KSR1 KSR2 KYAT3 LAMA4 LAMC1 LARGE1 LARP6 LARS2 LAT2 LAX1 LCLAT1 LCOR LCORL LCP2 LDB1 LDLRAD3 LDLRAD4 LDLRAP1 LEMD2 LENG8 LGALS1 LGALS8 LGR6 LHPP LIF LIMCH1 LIMD1 LIMK1 LINGO1 LINGO2 LLGL2 LMBR1L LMLN LMO4 LPAR5 LPCAT1 LPCAT2 LPIN2 LPL LPXN LRBA LRCH1 LRIG1 LRMDA LRP1 LRP4 LRPAP1 LRRC32 LRRC37A3 LRRFIP1 LRRK1 LRSAM1 LSG1 LSM3 LSP1 LTAP1 LUC7L3 LYN LYPLA1 LYST MACF1 MACO1 MAD1L1 MADD MAGI2 MAML2 MAML3 MAN1C1 MAN2A1 MAN2C1 MANBA MAOB MAP2K3 MAP3K1 MAP3K14 MAP3K20 MAP4K1 MAP4K4 MAPK1 MAPK12 MAPK14 MAPK8 MAPK9 MAPRE2 MARK2 MAT2A MAX MBNL3 MBOAT1 MBOAT7 MBP MBTD1 MCAM MCF2L2 MCM7 MCPH1 MCTP1 MCTP2 MCU MCUB MDH2 MDM2 MDN1 MECP2 MED15 MED27 MEGF11 MEGF6 MEI1 MEIS2 MELTF METTL16 METTL17 MFHAS1 MFN2 MFSD6 MGA MGAT5 MGLL MGP MGST1 MICAL2 MICAL3 MICU1 MIDEAS MIEF1 MIER1 MIER3 MILR1 MINK1 MITF MLH3 MLPH MLXIP MLYCD MMAB MMS22L MORC3 MORN3 MPHOSPH8 MPP1 MPPED1 MR1 MRGPRX2 MRNIP MROH1 MROH8 MRPL10 MRPL14 MRPL15 MRPS11 MRPS22 MRTFA MS4A2 MS4A4A MSH2 MSH6 MSI2 MSRA MTCL1 MTCL2 MTF1 MTM1 MTPAP MTR MTSS1 MTUS2 MUC16 MUC4 MUTYH MVB12B MYB MYH10 MYH14 MYH7B MYL6 MYO10 MYO15A MYO15B MYO16 MYO1D MYO1F MYO5A MYO5B MYO9B MYOC MYSM1 MYT1L NAA15 NAALADL2 NADSYN1 NAGK NAV1 NBAS NBDY NBEA NBEAL2 NBPF1 NBPF11 NBPF26 NBPF8 NBR1 NCAPD3 NCAPH2 NCEH1 NCF4 NCK1 NCKAP1L NCLN NCOA1 NCOA5 NCOR2 NDFIP2 NDRG2 NDUFA12 NECTIN1 NEDD9 NEK1 NEK11 NEK6 NELFA NEMF NEU3 NFASC NFATC1 NFATC2 NFATC3 NFE2L3 NFIB NFKB2 NFU1 NFX1 NFYC NGEF NHSL1 NHSL2 NHSL3 NIBAN2 NIN NINJ1 NINL NIPA1 NIPAL3 NIPBL NKAIN2 NKTR NME9 NOCT NOL10 NOL11 NOL4L NOP58 NOS1 NOX3 NPAT NPHP4 NPIPB11 NPIPB2 NPIPB4 NPR2 NPRL2 NR1I2 NR2C1 NR3C2 NRG1 NRP1 NSD1 NSD2 NSMAF NSMCE2 NSMCE4A NSUN6 NT5C2 NTM NTN1 NTRK3 NUP160 NUP210 NUP210L NUP50 NUP98 NVL NWD1 NXN OAF OBSCN OCA2 OGDH OPCML OSBP2 OSBPL10 OSBPL8 OTUD7A OTULIN P2RX1 P2RX7 PACC1 PACS1 PACSIN2 PADI2 PAG1 PAIP2 PAK1 PALLD PALMD PALS1 PAQR5 PARP1 PARP15 PARP4 PARP6 PARVB PATZ1 PAX7 PAXBP1 PBX3 PCDH9 PCGF1 PCGF3 PCGF5 PCNT PCNX1 PCNX4 PCSK6 PCTP PDCD1LG2 PDCD6 PDE10A PDE3A PDE3B PDE7B PDGFA PDK4 PDS5A PDS5B PDSS2 PDXDC1 PELI1 PELI2 PEPD PEX14 PGAP3 PGAP6 PGBD5 PGGT1B PHACTR2 PHACTR3 PHACTR4 PHAF1 PHF2 PHF20 PHF21A PHF21B PHIP PHKA1 PHTF2 PHYKPL PI4KA PI4KB PIAS1 PIAS2 PIAS4 PIBF1 PIEZO2 PIGL PIGN PIGX PIK3C2B PIK3CB PIK3CD PIK3CG PIK3IP1 PIK3R6 PIKFYVE PIP4K2A PIP5K1B PITPNA PITPNM2 PITPNM3 PIWIL3 PKIG PKNOX1 PKNOX2 PLA2G10 PLA2G4A PLAAT3 PLAU PLCB2 PLCG2 PLCH1 PLCL1 PLCL2 PLD1 PLD5 PLEC PLEKHA2 PLEKHA6 PLEKHG4B PLGRKT PLIN1 PLIN4 PLK3 PLXDC2 PLXNA1 PLXNC1 PML PMM1 PMS2 PNISR PNN PNPLA2 PNPLA7 POC5 POGK POGZ POLD2 POLD3 POLE2 POLK POLR1B POLR3B POM121 POU2F1 POU2F3 PPARD PPARG PPARGC1B PPHLN1 PPIF PPIL1 PPIL2 PPIP5K2 PPL PPM1H PPME1 PPP1R3E PPP2R2C PPP2R5C PPP3CA PPP6C PPP6R2 PRAG1 PRDM11 PRDM15 PRDM16 PRDM2 PRDM5 PRELID2 PREX1 PRIM2 PRKAG2 PRKAR1B PRKCA PRKCB PRKCD PRKCE PRKCH PRKCI PRKCZ PRKG2 PRKN PRKX PRMT2 PRMT7 PRMT8 PROM1 PROS1 PRPF3 PRPF31 PRPF40A PRR14L PRRC2B PRSS12 PRSS51 PSME3 PSME3IP1 PSMG2 PSTPIP2 PTAFR PTBP3 PTER PTGDR PTGES PTGS1 PTK2B PTPA PTPN22 PTPN6 PTPN7 PTPRA PTPRC PTPRE PTPRH PTPRJ PTPRN2 PTPRT PTTG1IP PYGB PZP QRSL1 QTGAL R3HCC1 R3HCC1L R3HDM1 R3HDM2 RAB10 RAB11FIP4 RAB12 RAB20 RAB27A RAB27B RAB37 RAB38 RAB44 RAB8B RABGAP1L RAC2 RAD51B RAD51C RAD54L2 RAF1 RAI1 RAI14 RALB RANBP10 RAP1GAP2 RAPGEF2 RARA RARB RARRES1 RARS2 RASA2 RASGEF1C RASGRF1 RASGRP4 RASSF1 RASSF2 RASSF3 RASSF5 RBFOX1 RBFOX3 RBM14-RBM4 RBM25 RBM33 RBM4 RBM47 RBM6 RBMS3 RBP4 RC3H1 RCC2 RCN3 RCSD1 RDH13 RELCH RELL1 REPS1 RERE RESF1 REV3L RFC2 RFLNA RFT1 RFX2 RFX3 RFX7 RGL2 RGS10 RGS12 RGS13 RGS17 RGS2 RGS7 RHEX RHOH RHOT2 RHPN2 RIC3 RIC8B RILPL1 RIMBP2 RIMKLB RIN3 RIOK1 RIPOR2 RIPOR3 RLF RMDN3 RMI2 RNASEH2B RNF130 RNF144A RNF152 RNF216 RNF34 RNF38 RNF4 RNF41 RNGTT ROR2 RPA1 RPAP2 RPL11 RPL13A RPL21 RPL23 RPL31 RPL32 RPL34 RPL35A RPL37 RPL37A RPL39 RPL41 RPL7 RPL8 RPL9 RPLP1 RPLP2 RPN1 RPP30 RPS11 RPS13 RPS14 RPS20 RPS24 RPS25 RPS27 RPS27A RPS29 RPS6 RPS6KA5 RPS6KC1 RPS8 RPTOR RREB1 RSF1 RSPRY1 RSRC1 RSRP1 RTN4 RTTN RUBCN RUNX1 RUNX2 RUNX3 RUSC2 RUVBL1 RXRA RYBP RYR1 RYR3 S100A6 SAA1 SACK1F SAFB2 SAMD13 SAMHD1 SAMSN1 SARAF SATB1 SCAI SCAP SCAPER SCARA3 SCARA5 SCD SCD5 SCFD2 SCGB1A1 SCLT1 SCMH1 SCUBE1 SDK2 SEC14L1 SEC23B SEC24B SEC24D SEC31B SECISBP2 SELENOT SEMA4B SEMA4D SENP5 SENP7 SERF2 SERP2 SERPINB1 SERPINF1 SERPING1 SETD5 SETDB1 SETX SEZ6L SFI1 SFMBT1 SFSWAP SGIP1 SGK1 SGMS1 SGPL1 SGPP1 SH2B3 SH3BGRL SH3D19 SH3KBP1 SH3TC2 SHANK2 SHANK3 SHC2 SHLD1 SHROOM2 SHROOM3 SIDT2 SIGLEC6 SIGLEC8 SIK2 SIK3 SIL1 SIPA1L1 SIPA1L2 SIPA1L3 SIVA1 SKAP1 SKI SKIC3 SLA SLC10A7 SLC11A2 SLC12A7 SLC13A4 SLC17A9 SLC18A2 SLC20A1 SLC20A2 SLC24A1 SLC24A3 SLC25A13 SLC26A11 SLC26A2 SLC27A2 SLC2A3 SLC2A6 SLC35D1 SLC35H1 SLC36A1 SLC38A10 SLC38A11 SLC39A11 SLC39A8 SLC3A2 SLC41A1 SLC44A1 SLC45A3 SLC4A8 SLC6A6 SLC8A3 SLC9A1 SLC9A8 SLC9A9 SLCO2A1 SLCO2B1 SLCO3A1 SLFN5 SLIT1 SLX4IP SMAD7 SMAP1 SMARCA4 SMARCAD1 SMARCC2 SMARCD1 SMARCD3 SMC5 SMG5 SMG6 SMIM13 SMYD3 SMYD4 SNAPC1 SNIP1 SNRPA1 SNX29 SNX8 SOCS6 SORBS1 SORCS1 SORCS2 SORL1 SOX13 SOX5 SP100 SP4 SPAAR SPACA9 SPARC SPARCL1 SPATA13 SPATS2L SPECC1 SPG11 SPG21 SPG7 SPIDR SPIRE1 SPMIP2 SPRED1 SPTB SPTBN1 SPTLC1 SRBD1 SREBF1 SREBF2 SRGAP3 SRGN SRPK2 SRRM2 SRSF5 SS18L1 SSBP3 ST14 ST3GAL1 ST3GAL4 ST3GAL6 ST7 ST8SIA1 ST8SIA4 ST8SIA6 STAB1 STAG1 STAM STAP1 STARD13 STARD3 STARD9 STAT5B STIM1 STING1 STK10 STK17B STK3 STK32C STK4 STOML1 STRIP1 STX3 STX8 STXBP4 STXBP5 STXBP6 SUCLG2 SUFU SUGP2 SUOX SUPT20H SUPT3H SUSD1 SUSD6 SVEP1 SVOP SWI5 SYAP1 SYCP2L SYK SYMPK SYN3 SYNJ2 SYNM SYT9 SYTL2 SYTL3 SZT2 TAF3 TAFA5 TAL1 TANGO6 TAOK3 TARBP1 TASOR2 TASP1 TBC1D14 TBC1D19 TBC1D22A TBC1D2B TBC1D30 TBC1D5 TBC1D8 TBC1D9B TBCD TBK1 TBXAS1 TCAIM TCEANC2 TCERG1L TCF20 TCF25 TCF4 TCIRG1 TDRD10 TDRD12 TDRD3 TEAD4 TEC TECPR2 TEFM TENT5A TESC TESK2 TESPA1 TET3 TEX2 TFB1M TFCP2 TFIP11 TFRC TG TGFA TGFB1 THADA THBS2 THEM4 THSD4 THUMPD3 TIAM1 TIAM2 TIGD6 TIMP2 TIMP3 TIPE1 TK2 TLDC2 TLE4 TLK2 TMC6 TMC8 TMEFF2 TMEM106A TMEM108 TMEM117 TMEM131 TMEM132B TMEM132D TMEM150C TMEM154 TMEM161A TMEM164 TMEM178B TMEM179 TMEM181 TMEM201 TMEM220 TMEM243 TMEM248 TMEM273 TMEM41B TMEM44 TMEM9 TMOD1 TMPRSS9 TMSB10 TMSB4X TNFRSF14 TNFRSF8 TNIK TNKS TNRC18 TNRC6B TNS1 TNXB TOM1 TOM1L2 TOX TP53BP1 TPCN1 TPD52L2 TPK1 TPP2 TPSAB1 TPSB2 TPSD1 TPST2 TPT1 TRABD2B TRAF3IP3 TRAF5 TRANK1 TRAPPC10 TRAPPC12 TRAPPC3 TRAPPC6B TRAPPC8 TRAPPC9 TRERF1 TRIB2 TRIM24 TRIM25 TRIM63 TRIO TRMT1 TRMT11 TRNT1 TRPC4AP TRPM2 TRPV1 TRPV2 TSC22D4 TSEN54 TSNARE1 TSPAN11 TSPAN14 TSPAN15 TSPAN32 TSPEAR TSTD2 TTBK2 TTC17 TTC23L TTC27 TTC28 TTC29 TTC34 TTC39B TTC7B TTN TTYH2 TUBGCP2 TUBGCP5 TUT4 TXK TXN2 TXNIP TXNRD3 TYRO3 TYW1 TYW1B UBA52 UBA6 UBA7 UBAC2 UBAP2L UBC UBE2H UBE2J1 UBE2L6 UBE3D UBE4B UBR1 UBR4 UBR5 UEVLD UGP2 UHRF1 ULK2 ULK3 ULK4 UNC13D UNK UPB1 UPF3B UPP1 UPP2 UPRT UROS USP10 USP28 USP32 USP34 USP36 USP4 USP43 USP46 USP48 USP6 USP8 UTP18 UTY UXS1 VAC14 VAMP8 VASH2 VAV1 VAV2 VAV3 VGLL4 VIM VMP1 VPS13A VPS13B VPS13C VPS13D VPS35L VPS39 VPS41 VPS53 VPS54 VPS8 VRTN VTI1A VWA5A VWC2 WASHC1 WBP1L WDFY1 WDFY2 WDFY4 WDR13 WDR37 WDR7 WDR70 WDSUB1 WNK3 WSCD2 WWC1 WWC3 WWOX WWP2 XKR6 XPNPEP1 XPO4 XPO5 XPO6 XPO7 XRCC1 XRRA1 XXYLT1 YAF2 YEATS2 YJU2B YLPM1 ZBTB20 ZBTB35 ZBTB38 ZBTB40 ZBTB43 ZBTB48 ZBTB5 ZC3H12B ZC3H3 ZC3H8 ZC4H2 ZCCHC8 ZDHHC11 ZDHHC11B ZDHHC13 ZDHHC14 ZDHHC20 ZEB2 ZFAND3 ZFAT ZFC3H1 ZFHX3 ZFP14 ZFR2 ZFYVE28 ZHX2 ZMAT1 ZMIZ2 ZMYND8 ZNF100 ZNF107 ZNF141 ZNF160 ZNF175 ZNF19 ZNF235 ZNF236 ZNF254 ZNF257 ZNF26 ZNF274 ZNF318 ZNF333 ZNF33A ZNF341 ZNF346 ZNF394 ZNF398 ZNF407 ZNF423 ZNF431 ZNF439 ZNF44 ZNF440 ZNF444 ZNF445 ZNF496 ZNF516 ZNF536 ZNF566 ZNF573 ZNF577 ZNF578 ZNF583 ZNF609 ZNF611 ZNF618 ZNF644 ZNF675 ZNF678 ZNF69 ZNF704 ZNF710 ZNF718 ZNF736 ZNF75D ZNF76 ZNF780B ZNF814 ZNF844 ZNF85 ZNF850 ZNF91 ZNF93 ZNRF1 ZSWIM8 ZXDC ZYG11B ZZEF1
Column: ACEL-23-e14287-s001.xlsx-Sup_Table_2-Unnamed_42

Genes (1187): AAAS AARS1 ABAT ABCA1 ABCB9 ABCC1 ABCC10 ABCC5 ABCF1 ABL1 ABLIM2 ABR ACE ACOT11 ACOT7 ACOT8 ACSF2 ACSF3 ACSS1 ACTB ACTG1 ACTR2 ADA2 ADAM15 ADAMTS13 ADAMTS14 ADAMTS2 ADAP2 ADAR ADCK2 ADCK5 ADCY5 ADCY9 ADGRA1 ADGRB1 ADGRD1 ADGRE3 ADGRE5 ADGRL1 AEBP1 AFF1 AFF2 AFG3L2 AGAP1 AGAP3 AGBL1 AGMO AGO2 AHDC1 AHNAK2 AKNA AKR1A1 AKT2 ALDH3B1 ALG8 ALPL ANAPC5 ANGPT4 ANKDD1A ANKRD11 ANKRD13A ANKRD13D ANKRD27 ANKRD33B ANO1 ANP32A ANP32B AP1B1 AP2A1 AP2A2 AP3D1 APBB2 APOD AQP7 ARAP1 ARF1 ARFGAP2 ARFGAP3 ARHGAP1 ARHGAP23 ARHGAP27 ARHGAP30 ARHGAP35 ARHGAP45 ARHGEF1 ARHGEF10L ARK2C ARMC6 ARMC7 ARMH1 ARRB2 ARSG ASB10 ASL ASMTL ASPSCR1 ATCAY ATG16L2 ATG7 ATN1 ATP11A ATP13A2 ATP6V1C2 ATP8B2 B4GALT7 B9D1 BACE2 BAHD1 BANP BAZ1A BBOF1 BCAS4 BCL2A1 BCR BICD2 BMERB1 BPTF BRCA1 BRD8 BRD9 BRF1 BRI3 BRI3BP C12orf43 C16orf96 C1QA C1QB C1QC C1orf198 C3 C3orf18 C5AR2 CABIN1 CACNA1H CACNA1I CACNA2D2 CACNG4 CACNG8 CADPS2 CALCOCO2 CAMK2G CAMLG CAMSAP1 CAPN2 CAPNS1 CAPZB CARS1 CARS2 CASC3 CASKIN2 CASP8AP2 CASTOR2 CASZ1 CATSPERD CAV1 CBFA2T3 CBX7 CBY1 CC2D1A CCAR1 CCAR2 CCDC124 CCDC200 CCDC62 CCDC85C CCHCR1 CCN5 CCND1 CCND3 CCNL2 CD14 CD247 CD276 CD34 CD4 CD44 CD5 CD52 CD63 CD82 CD99 CDC37 CDC42BPB CDC42EP4 CDH12 CDH18 CDH23 CDH3 CDH4 CDHR2 CDKN2C CECR2 CELF1 CELF4 CELF5 CELSR1 CENATAC CENPT CEP164 CEP250 CFAP251 CFAP46 CFAP74 CFAP77 CFD CHD3 CHFR CHI3L1 CHID1 CHRM3 CHRNA6 CHST15 CHST3 CIC CILP CIZ1 CLDN5 CLIP1 CLIP2 CLPTM1 CLTB CLU CLUH CMIP CMKLR1 CNKSR2 CNNM4 CNTN1 COA7 COL13A1 COL16A1 COL24A1 COL26A1 COL27A1 COL3A1 COL5A1 COL6A3 COLEC12 COPG1 COQ5 CORO2A COX7C CPA4 CPSF1 CPSF3 CPT1A CREBBP CRK CRKL CROCC CRYAB CRYL1 CSF1R CSMD1 CSMD3 CSNK1A1 CSNK1E CSNK1G2 CSPG4 CSRNP2 CST7 CTBP2 CTCF CTIF CTNNA2 CTNNA3 CTPS1 CTSA CTSD CTSS CTSZ CUX2 CXCL14 CYB5D2 CYTH1 CYTH4 D2HGDH DAB2IP DACH2 DAG1 DAGLB DAP3 DCAF4 DCC DCTN1 DDI2 DDOST DEGS1 DELE1 DENND2A DENND3 DFFB DGCR8 DGKB DGKI DGLUCY DHDDS DHODH DHRS7B DHX30 DHX34 DHX8 DLGAP4 DMC1 DMD DNAAF9 DNAH1 DNAH17 DNAH2 DNAJC5 DNM1 DNM2 DOC2B DOCK6 DOP1B DOT1L DPP9 DPT DPYSL2 DRC4 DRG1 DST DTX1 DUX4 DYNC1H1 DYNC2I1 ECHDC2 ECM1 EEF2KMT EFHD1 EFR3B EHD1 EIF1 EIF3I EIF3L ELF2 ELFN2 ELL EMC10 EMID1 EML2 EMP3 ENG ENTREP3 EP400 EPB41L1 EPHB2 EPHX2 EPN2 EPS15 EPS15L1 ERCC1 ERCC3 ERGIC1 ERICH1 ESRRB ESRRG ESYT2 ETF1 ETFDH EWSR1 EYS F13A1 FAAP100 FAM177A1 FAM193B FAM222B FAM53A FASN FBLN2 FBN2 FBN3 FBXL18 FBXO32 FBXO34 FBXO36 FBXO6 FCAR FCGR2A FCGRT FCHO1 FGD3 FGR FHAD1 FILIP1L FKBP8 FLNA FLOT2 FN3KRP FNBP1 FNBP4 FOLR2 FUS G0S2 GAK GALNS GALNT9 GAS6 GAS7 GATD1 GCN1 GDAP1L1 GFRA2 GGA1 GGT5 GID4 GJC1 GLIPR2 GLIS1 GLYR1 GM2A GMEB1 GMEB2 GMIP GNAI2 GNB1 GNB1L GNG7 GNLY GNPDA1 GOLGA3 GOLGA8B GPAM GPATCH8 GPR155 GPR158 GRAMD1A GRAP2 GRB2 GRID2 GRIK2 GRIP2 GRK6 GRM4 GRM7 GRM8 GRN GSE1 GSN GTF2F1 GTF2IRD1 GTF3C2 GTF3C6 GTSE1 GUSB GYS1 HAUS5 HBA1 HBA2 HCK HDAC1 HDAC5 HECTD4 HIP1 HIPK2 HIVEP3 HK1 HLA-C HLA-E HMCN2 HMGCL HNRNPM HPCAL1 HPS1 HS6ST1 HSH2D HSPA9 HTT HUWE1 IBA57 IFIT3 IGF2R IGHMBP2 IGSF9B IL10RA IL12RB1 IL1RAPL2 IL2RB IL32 IL3RA IL6R ILF3 INCA1 ING5 INPP5A INPP5B INPP5D IP6K2 IQSEC1 IRAK2 IRF2 ISG15 ITCH ITGA10 ITGAE ITGAX ITGB2 ITGB4 ITPA ITPK1 ITPRIPL2 JAK3 JAKMIP3 JAML JDP2 JOSD1 JPH3 KANSL2 KANSL3 KCND2 KCNIP4 KCNN1 KCNT1 KCNT2 KCTD10 KDM2B KDM3B KDM4B KIAA0513 KIAA0930 KIAA1217 KIF1A KIF24 KIF2C KIFBP KIFC3 KLF6 KLHDC4 KLHL21 KLHL22 KLHL26 KLHL30 KMT2D KPNA6 KREMEN1 KRI1 LAIR1 LAMC3 LAMP1 LAPTM4B LARP1 LBP LCK LCMT1 LCP2 LDB2 LGI4 LGMN LILRB5 LIMD1 LIMK1 LINGO1 LINGO2 LMBR1L LMF1 LMNA LMOD1 LOXL3 LPAR5 LRIG1 LRP1B LRP5 LRRC4B LRRC4C LRRC7 LRRC8A LRRFIP1 LRRTM4 LRSAM1 LSAMP LSM4 LTBP2 LUC7L LUC7L3 LUZP2 MACROD1 MAD1L1 MAF MAGI2 MAGI3 MALRD1 MAN1B1 MAP2K1 MAP3K12 MAP3K14 MAP3K3 MAP4K2 MAPT MARK3 MARK4 MBP MCF2L MCM3AP MDGA2 MDM2 MDM4 MECOM MED1 MED15 MED24 MED9 MEGF11 MEGF6 MEI1 MELTF MFAP5 MFGE8 MGAT4C MGP MGRN1 MGST1 MICALL1 MIER2 MKLN1 MKRN1 MLH1 MLLT1 MLLT6 MLPH MLXIP MMACHC MMP2 MMP24OS MORN1 MORN3 MPHOSPH8 MPPED1 MROH1 MRPS25 MRTFA MRTO4 MS4A7 MSN MT1X MTCL2 MTHFR MTMR4 MTRFR MTSS1 MUC12 MUC3A MUC6 MVP MX2 MYL9 MYO15A MYO18A MYO1F MYO9B MYT1 N4BP2L2 NAA40 NARF NAV3 NBPF26 NCAM2 NCF2 NCOR2 NCS1 NDRG1 NDRG2 NDST1 NEBL NECAP2 NECTIN2 NEGR1 NEK6 NFASC NFATC1 NFATC3 NFE2L1 NFIC NGEF NHSL3 NINJ1 NINL NIPSNAP1 NIPSNAP2 NKAIN2 NLRX1 NMT2 NOL4L NOL9 NOP58 NOTCH3 NOVA2 NPAS3 NPC2 NPRL3 NRXN1 NRXN2 NUCLEOLIN NUMA1 NUP153 NUP43 NUP88 NVL NWD1 OAF OBSCN ODF2 OGA OGT OS9 OSBP2 OSBPL5 OVOL2 P2RX1 P2RX4 P2RX7 P2RY6 PABPC4 PACS2 PACSIN2 PADI2 PADI4 PAFAH1B1 PAFAH1B2 PAIP2 PAK2 PANK2 PANK4 PAX7 PCDH12 PCDH15 PCGF6 PCMTD2 PDCD6 PDE1B PDE2A PDE3B PDGFRL PDLIM1 PDLIM7 PDXDC1 PEMT PEPD PER1 PER2 PFKFB4 PGPEP1 PHF2 PHF20 PHYKPL PI4KA PIAS4 PIEZO1 PIGG PIGL PIK3CD PIK3IP1 PIK3R5 PIP4K2B PIP5K1C PITPNM2 PKD2 PKNOX1 PLA2G15 PLAC9 PLBD2 PLCB2 PLCD4 PLCG2 PLEKHM1 PLIN1 PLIN2 PLTP PLVAP PLXNB1 PMS2 PMVK PNPLA7 PODN POLD1 POLE POLR2A POU2F2 PPARA PPCDC PPIL2 PPIL3 PPM1D PPM1G PPP1R8 PPP2R2D PRAM1 PRDM10 PRDM16 PRDM2 PREX1 PRKAG2 PRKAR1B PRKCZ PRKG1 PRMT2 PRMT7 PRPF3 PRPF4 PRPF6 PRPF8 PRPSAP1 PRR16 PRRX2 PRUNE1 PSAP PSD4 PSG8 PSMB1 PSME3 PSPH PTGES PTP4A3 PTPN7 PTPRD PTPRK PTTG1IP PUS7 QRICH1 RAB11FIP1 RAB11FIP3 RAB11FIP4 RAB31 RAB37 RAB40C RAB5B RAB6B RAB7A RABEPK RABL6 RAD23A RAD52 RANBP10 RANBP3 RANGAP1 RAP1GAP2 RASA3 RASGEF1A RASIP1 RASSF1 RASSF2 RASSF3 RBFOX3 RBM10 RBM19 RBM25 RBM39 RBM47 RBM5 RBM6 RBP4 RBPJ RCSD1 RELB REST RETREG3 RFC2 RGP1 RGS12 RHBDF1 RHBDF2 RHCE RHOC RHOQ RHPN2 RIN3 RIOK3 RIPOR1 RIPOR3 RMI2 RNASE1 RNF114 RNF130 RNF145 RNF185 RNF213 RNF4 ROBO2 RPA2 RPH3AL RPL23 RPL8 RPN1 RPN2 RPRD2 RPS6KA1 RPS6KL1 RPTOR RRP12 RRP9 RSRP1 RTN4RL1 RUFY1 RUVBL2 RXRA RYR1 S100A11 S100B SAE1 SAMHD1 SAR1B SCAP SCARA5 SCARB1 SCARF1 SCD SDC3 SDK2 SDSL SEC24C SEMA4B SEMA4D SEPTIN11 SEPTIN9 SERINC2 SEZ6L2 SF3B3 SFI1 SFXN2 SGF29 SGK3 SGSM2 SH2B3 SH2D3C SH3BP2 SH3BP5 SH3GL1 SH3PXD2A SH3TC1 SHANK2 SHISA5 SHISA7 SHMT1 SIAH1 SIGLEC1 SIN3A SIPA1L3 SIRT2 SLA SLC11A2 SLC12A7 SLC15A3 SLC16A7 SLC25A35 SLC25A43 SLC26A11 SLC27A4 SLC37A2 SLC37A3 SLC39A14 SLC3A2 SLC43A2 SLC44A2 SLC47A1 SLC6A6 SLC6A9 SLC7A7 SLC7A8 SLC8B1 SLC9A1 SLC9A8 SLCO2B1 SMAD3 SMAP2 SMARCA4 SMOX SMPD3 SMYD4 SNCG SNRNP200 SNRPD1 SNX1 SNX11 SNX19 SNX6 SNX8 SOX13 SOX5 SPAG16 SPEN SPIDR SPNS3 SPRYD3 SPTBN4 SRC SRCIN1 SREBF1 SRF SRP54 SRRM3 SRSF5 SS18L1 SSBP3 SSC5D SSH1 ST14 ST3GAL1 ST3GAL2 ST3GAL4 ST6GAL1 STAB1 STAT3 STAT5B STAT6 STC2 STING1 STK10 STK32C STPG2 STX4 SUFU SULT2B1 SUMO1 SUN2 SUPT5H SWI5 SYK SYNE2 SYNE3 SYNGR1 SYT7 SYTL3 SZT2 TACC1 TAF4 TAFA2 TAFA5 TAGLN2 TANGO6 TAOK1 TARS2 TBC1D13 TBC1D14 TBC1D22A TBC1D2B TCEA3 TCF25 TCF7 TCHP TCIRG1 TECPR2 TECR TEF TELO2 TESC TFDP1 TFEB TFRC TGFB1 TGFBI THOP1 THRSP TIMM50 TIMP2 TLCD2 TLCD3B TLE2 TLK2 TLR5 TM9SF4 TMC7 TMEM106A TMEM143 TMEM179 TMEM181 TMEM216 TMEM222 TMEM234 TMEM44 TMEM63A TMEM97 TMPRSS9 TMSB10 TNFAIP2 TNFRSF14 TNFRSF1B TNFSF14 TNK2 TNRC6B TNS2 TNS3 TNXB TOM1L2 TOMM20 TOP3A TOX4 TP53 TP53I11 TPCN1 TPD52L2 TPM3 TPM4 TPRN TPSB2 TRABD TRAF2 TRAK1 TRAPPC10 TRAPPC6B TREH TRIM14 TRIM27 TRIM56 TRIM8 TRNAU1AP TRPC4AP TSC2 TSNARE1 TTC34 TTC9C TTF1 TUBGCP6 TXNDC15 TYRO3 TYROBP UBE2H UBE2K UBQLN4 UBR5 UBTD1 UBXN11 UHRF1 ULK1 UNC13A UNC13D UNK UNKL UQCC1 USH1C USP36 USP4 VAMP8 VAT1 VAV2 VCL VNN2 VOPP1 VPS13D VPS18 VPS53 VSIG10 VSIR WASF2 WASHC1 WDR4 WDR5 WEE1 WFS1 WNT5B WSB1 WWP2 XXYLT1 YIPF1 YJU2 ZAN ZAP70 ZBTB16 ZBTB17 ZBTB35 ZBTB43 ZC3H18 ZC3H3 ZC3H4 ZC3H7B ZCCHC14 ZDHHC1 ZDHHC24 ZDHHC3 ZFP30 ZFYVE28 ZKSCAN1 ZKSCAN5 ZMIZ1 ZMIZ2 ZMYND8 ZNF282 ZNF331 ZNF345 ZNF354B ZNF385C ZNF385D ZNF496 ZNF586 ZNF609 ZNF710 ZNF778 ZNF804A ZPLD1
Column: ACEL-23-e14287-s001.xlsx-Sup_Table_3-Unnamed_7

Genes (336): ABLIM1 ACACA ACTB ACTG1 ACTR2 ACVR1C ADAM32 ADCY8 ADH1B AEBP1 AGBL4 AHNAK AKAP12 ALDH1A2 AMPH ANKDD1A ANKS1B AOX1 APBB1IP APLP2 APOD AQP7 ARPC1B ASIC2 ATG7 ATP5MC3 BCL2 BMP3 BMPR1B C1QA C1QC C1R C1S C3 CALD1 CALR CAMTA1 CCDC178 CCDC80 CCN2 CCN5 CCNG2 CD248 CD36 CD52 CDKN2C CEBPB CELF2 CFAP47 CFD CFH CFL1 CLDN5 CLIC5 CLU CLVS1 CNBD1 COBLL1 COL14A1 COL25A1 COL4A2 COL6A1 COL6A3 COPG2 CRPPA CSMD2 CTNNBL1 CTSB CTSD CTSS CXCL14 CYB5A DAB1 DAB2 DCN DDR2 DIAPH3 DIS3L2 DKK2 DNAH9 DPP10 DPP7 DPT DPY19L2 DUSP4 EBF1 EFCAB5 EGFL6 EIF1 EIF4G1 ELOVL5 ELOVL6 EMCN EMP1 EMP3 EPB41L4A EPM2A ERBB4 F13A1 FASN FBLN1 FBN1 FBN2 FBXW11 FIGN FILIP1L FKBP2 FLI1 FLNA FNBP1 FSTL1 FSTL5 G0S2 GALNTL6 GCNT1 GNB1 GOLGA4 GPAT3 GPD1 GPNMB GRIA2 GRID2 GSN HBA1 HBA2 HBS1L HCLS1 HFM1 HK2 HLA-A HLA-E HSP90B1 ID1 IFITM2 IFITM3 IGF1 IGFBP5 IGFBP6 IGFBP7 IGSF21 IL1RAPL2 ISLR ITGA9 ITGB5 ITIH5 JMJD1C JUN KCNIP4 KCNN2 KLF6 KSR2 LAIR1 LAMP1 LCP1 LGALS1 LGI4 LGMN LIMA1 LPP LRP1 LRRC49 LRRC7 LSAMP LSP1 LUC7L3 LY6E MAML2 MAN1A1 MAP1B MAP3K2 MAP4 MARCKS MBNL1 MCAM MDFIC MEGF11 MFAP4 MFAP5 MGP MPDZ MRC1 MT1X MTSS1 MTUS2 MXRA7 MXRA8 MYH9 MYL9 NAV3 NCAM2 NEGR1 NFE2L1 NMT2 NNAT NOTCH3 NOVA1 NPR3 NR1H3 NRK NUCKS1 OGA OLFM2 PALMD PCDH11X PCDH7 PCDH9 PDE3B PHACTR3 PICALM PKD1L2 PLAAT3 PLAC9 PLD1 PLD3 PLIN4 PLXND1 PMS1 PNISR PPARG PPP2R2B PRDX6 PRELID2 PRG4 PRKCA PRMT8 PRRX1 PSAP PTMA PTMS PTPN6 PTPRM RABAC1 RABL6 RALYL RARB RASGEF1B RBM25 RBP4 RBPJ REV3L RGCC RGS7BP RNASE1 ROBO1 RPL12 RPL23 RPL27 RPL8 RPL9 RPLP2 RXFP1 S100A10 S100A11 S100A4 S100B SAA1 SAA2 SAMD12 SAMHD1 SCAF11 SCARA5 SEL1L2 SELENOW SETD5 SLC16A7 SLC26A7 SLC27A6 SLC2A4 SLC5A3 SNCG SOS1 SPARC SPEF2 SPI1 SPMIP2 SPOCK1 SPON1 SPP1 SPTAN1 SPTBN1 SRPX2 STAG1 STAT3 STPG2 STXBP4 SVEP1 TAFA1 TAGLN TAGLN2 TAX1BP3 TCEAL9 TENM1 TENM2 TGFBR2 TGFBR3 TIMP1 TIMP2 TIMP4 TLCD2 TLN1 TMSB10 TMSB4X TNFAIP2 TNFRSF1B TNRC6A TNS1 TNS3 TPM4 TRDN TRIM8 TRPC5 TSKU TSPO TTC27 TTC29 TTLL11 TTN TUBB2A TXNIP TYROBP UACA UNC13B UNC5D UPP2 UTRN VIM VKORC1L1 WDPCP YWHAB ZBTB20 ZEB2 ZFPM2 ZNF208 ZNF385A ZNF536 ZRANB2
Column: ACEL-23-e14287-s001.xlsx-Sup_Table_3-Unnamed_14

Genes (523): AAK1 ABCA8 ABCC3 ABCC6 ABL2 ACACA ACER3 ACLY ACO2 ACSL1 ACSS3 ACTB ACTG1 ACTN4 ACVR1C ADAM12 ADAMTS12 ADAMTS2 ADAMTSL1 ADAP2 ADCK1 ADCY5 ADH1B ADIPOQ ADK AEBP1 AFF3 AGBL1 AGFG1 AHNAK AIG1 AMOTL2 ANGPT1 ANK2 ANKRD33B ANO1 ANO6 ANXA11 ANXA2 APBB1IP APBB2 APOD APOE ARHGAP23 ARHGAP24 ARHGAP29 ARHGEF6 ARL6IP1 ARPC2 ASTN2 ATP13A3 ATP1A2 ATP5MC3 ATRNL1 BCKDHB BCL2 BRD4 C19orf12 C1QA C1R C1S C3 CA10 CADM1 CALD1 CAVIN1 CCDC3 CCDC80 CCN5 CCND2 CCNL2 CD248 CD52 CDC42BPB CDK14 CDKN2C CEBPB CELF2 CEP126 CFD CKB CLASRP CLU COBLL1 COL12A1 COL16A1 COL1A2 COL3A1 COL4A2 COL5A1 COL5A2 COL5A3 COL6A1 COL6A2 COPG2 CORO1C COTL1 COX7C COXFA4 CPAMD8 CPM CREB3L2 CRIM1 CSF2RA CSMD1 CST3 CTIF CTNNA2 CTNNAL1 CTSB CTSD CTSS CUTC CXCL12 CXCL14 CYB5A DBI DCN DDI2 DDR2 DDX5 DGKI DGLUCY DHDDS DIP2C DLC1 DNM3 DOCK11 DOCK6 DPP10 DPP8 DPT DPYSL3 DTNB DUSP4 DUSP6 DVL3 DYNC2I1 EBF1 EGFL6 EGFR EIF1 ELMO1 ELOVL5 ELOVL6 ENG EPB41L2 EPB41L3 EPS8 ERBB4 ERV3-1 ESYT2 EXT1 EYA4 EYS EZR FADS3 FASN FAXDC2 FBLN1 FBN1 FCGRT FGF1 FHL1 FHL2 FHOD1 FIGN FILIP1L FKBP5 FLNA FMO2 FNDC3B FOXK2 FREM1 FRYL FSTL1 FZD4 G0S2 GAB2 GABRE GAS7 GCN1 GIPC1 GLCCI1 GLDN GLS GLUL GLYAT GNG2 GOLGA4 GPAM GPC5 GPNMB GPX3 GRIA4 GRID2 GSN HBA1 HBA2 HEATR5A HIBADH HIP1 HIPK3 HK2 HLA-E HNRNPH1 HPSE2 HSPE1 IGF1 IGFBP5 IGFBP6 IGFBP7 IL1RAPL1 IQGAP1 IRS1 ISLR ITGA1 ITGA7 ITGB5 ITIH5 ITM2B ITSN1 JDP2 JMJD1C KANK1 KCND2 KCNH5 KCNIP4 KCNMA1 KDM3B KHSRP KIF1C KLF6 KLHL29 LAIR1 LAMA2 LAMA4 LAMP1 LAPTM4A LCP1 LDLRAD4 LGI4 LHCGR LHFPL6 LIMA1 LIMCH1 LMCD1 LMNA LMOD1 LOXL2 LPL LRMDA LRRC4C LSP1 MACF1 MAML2 MAN1A1 MAP1B MAP2K3 MAP4K3 MAST4 MBNL2 MCAM MDFIC MDH1 MECOM MED15 MEF2C MFAP4 MFAP5 MGLL MGP MICAL3 MID1 MKLN1 MLLT3 MMP2 MPDZ MT1X MTSS1 MVP MYH9 MYL9 MYLK MYO1C MYOM1 NAALAD2 NABP1 NAV3 NBPF14 NCOR2 NDRG4 NEDD9 NEK7 NELL1 NEXN NFE2L1 NFIB NFIX NHERF2 NID1 NLRP1 NMT2 NNAT NOTCH3 NPR3 NPY1R NR3C1 NR6A1 NRCAM NRG1 NRG3 NRIP1 NRP2 NRXN3 NTM NTRK2 NUCLEOLIN OLFM2 OPTN OTUD7B PACS1 PAFAH1B1 PALLD PALMD PAM PAPSS2 PARD3 PARVB PBRM1 PCDH18 PCDH9 PCOLCE2 PDE1C PDE4DIP PDZD2 PDZRN3 PEMT PFKL PHLDB2 PITPNA PKD1L2 PKD2 PKN1 PLA2G2A PLAC9 PLD3 PLEKHA2 PLEKHG5 PLEKHM2 PLIN4 PNPLA3 PPARG PPP1R12B PRDX6 PRICKLE2 PRKCQ PRPF3 PRRX1 PSAP PTMA PTPN11 PTPRD PTPRG PTPRM RAB2A RANBP17 RANBP3L RBFOX1 RBP4 RBPMS REV3L REX1BD RGCC RHBDD2 RHOB RIMKLB RIN3 RNASE1 RNF19A RNF213 RNPEPL1 ROBO2 ROCK2 RPH3A RPH3AL RPL12 RPL13A RPL18A RPL23 RPL41 RPL8 RPL9 RPS19 RPS26 RPS29 RTN1 S100A11 S100A4 S100B SAA1 SAMD4A SASH1 SCARA5 SCD SCTR SDK1 SEC63 SEPTIN11 SFSWAP SH2B1 SH3BP5 SH3D19 SH3PXD2A SHOC1 SLC16A7 SLC22A23 SLC25A37 SLC2A4 SLC4A4 SLC66A2 SLIT3 SMAD3 SMARCA4 SMIM3 SMIM36 SNCG SNX9 SOD3 SOS1 SPAG17 SPON2 SPP1 SPTAN1 SPTBN1 SRPX2 SRRT SRSF4 SSH1 ST3GAL4 ST8SIA1 ST8SIA4 STARD13 STAT3 STIM2 STK10 STPG2 STX4 STX7 SUCLG1 SUGCT SVEP1 SYCP1 SYNE3 SYNPO SYT16 SYT17 SYTL3 TACC1 TANGO2 TBC1D2B TBCD TBL1XR1 TEAD1 TENM2 TENM3 TENM4 TES TF TGFBR3 THRSP TIMP1 TIMP2 TLCD2 TLE1 TLN1 TLN2 TMA7 TMEM135 TMSB10 TMSB4X TNFRSF1B TNMD TNS1 TPM2 TPM4 TPSB2 TRIM8 TRO TSKU TSPAN3 TSPO TTC7A TUBB2A TWIST2 TYROBP UACA UBA2 UBC UBE2H UBE2K UNC79 USH2A USP24 UTRN UVRAG VAC14 VAT1 VEGFA VGLL3 VIM VMP1 VWF WASF3 WDPCP WSB1 WTIP YAP1 ZBTB16 ZMYND8 ZNF106 ZNF117 ZNF83
Column: ACEL-23-e14287-s001.xlsx-Sup_Table_3-Unnamed_21

Paper: PMC11561672 (part 3 of 4)
